Source: Rummagene, which extracts columns of genes from supplementary tables. Genes are given as human symbols even where the study used another organism, and not in the table's order.

Genes (13): AQP1 AQP10 AQP11 AQP12A AQP2 AQP3 AQP4 AQP5 AQP6 AQP7 AQP8 AQP9 MIP
Column: dsae004_suppl_supplementary_tables_s1-s4_figures_s1-s4.docx-3-Orthogroup

Paper: PMC11090075
